Paper: PMC6881378
Gene lists read by software from the paper's tables and supplementary files (Rummagene). Names were converted to human gene symbols, whatever the organism studied; row order is not kept.

Column: Data_Sheet_1.doc-5-GENE; Data_Sheet_1.doc-6-GENE
Caption: and further harvested using centrifugation. Description of various cell lines used is given in **Supplementary Table 1**  Click here for additional data file
Genes (5): HRH1, HRH3, GAPDH, HRH2, HRH4
